Gene lists read by software from the paper's tables and supplementary files (Rummagene). Names were converted to human gene symbols, whatever the organism studied; row order is not kept.

Genes (10): F3, F8, F9, F7, F5, F10, ATP5PF, F2, F11, F12
Column: 41598_2023_Article_49754.nxml--Unnamed_0
Caption: algorithm83. For F1–F4, the HGWO algorithm can achieve the theoretical optimal solution within approximately **5**  Results of F1–F13 (Dim = 100)F1BestAveStdF2F3F4F5F6F7F8F9F10F11F12F13W|T| L

Paper: PMC10739963
